Paper: PMC3392178
Gene lists read by software from the paper's tables and supplementary files (Rummagene). Names were converted to human gene symbols, whatever the organism studied; row order is not kept.

Column: 1479-7364-5-4-283.nxml--Gene_by_homology
Caption: We found evidence for several gene duplications. Table **3**  List of the Entrez Gene genes ID (GI), chromosome location, presence of introns, gene type and recommended gene name of all ALDH genes in this study that show evidence of gene duplication, compared with that in the human genomeALDH1A3ALDH2ALDH3A2ALDH3B1ALDH3B2ALDH5A1ALDH7A1ALDH9A1ALDH18A1
Genes (9): ALDH1A3, ALDH18A1, ALDH3A2, ALDH3B1, ALDH9A1, ALDH7A1, ALDH3B2, ALDH5A1, ALDH2
